Paper: PMC3385932
Gene lists read by software from the paper's tables and supplementary files (Rummagene). Names were converted to human gene symbols, whatever the organism studied; row order is not kept.

Column: v1.xml-TABLE_2-Unnamed_0
Genes (8): CLASRP, CLPTM1, GEMIN7, MPO, NKPD1, RELB, TRAPPC6A, ZNF296
